Gene lists read by software from the paper's tables and supplementary files (Rummagene). Names were converted to human gene symbols, whatever the organism studied; row order is not kept.

Genes (16): SENP6, SENP2, SENP1, PIAS4, SENP5, RANBP2, PIAS1, UBE2I, SENP3, PIAS2, SUMO3, SENP7, SUMO2, SUMO1, SAE1, PIAS3
Column: ijms-23-05053.nxml--Gene_Name
Caption: machinery components have been found in humans, including heart failure, cardiomyopathy, and myocardial infarction (**Table 8**)  Heart disease related SUMO componentsSUMO1SUMO2/3 conjugatesUBC9SENP1SENP2SENP5

Genes (5): SENP1, UBE2I, SENP2, SENP5, SUMO1
Column: ijms-23-05053.nxml--Component

Paper: PMC9105348
